Paper: PMC2958000
Gene lists read by software from the paper's tables and supplementary files (Rummagene). Names were converted to human gene symbols, whatever the organism studied; row order is not kept.

Column: 09-0623_finalR.nxml--Cluster
Caption: called clusters, and that 2) in 1 site only Leishmania spp.–positive persons were found (**Table 2**)  Distribution of Leishmania spp.–negative cases of visceral leishmaniasis among clusters, Nepal, September 2007–February 2008*C1C2C3C4C5C6C7C8Out of cluster
Genes (6): C2, C3, C4A, C5, C6, C7
